Paper: PMC10603195 (part 1 of 12)
Gene lists read by software from the paper's tables and supplementary files (Rummagene). Names were converted to human gene symbols, whatever the organism studied; row order is not kept.

Column: DataSheet3.xlsx-Sheet1-Unnamed_1
Caption: Click here for additional data file
Genes (119): ACTB, AGFG1, AGR2, APOB, ARF1, ATF4, BAG6, BAX, BTF3, BZW2, CALM1, CALU, CAP2, CBS, CCNB1, CCNF, CDC27, CDK1, CDK2, CDK7, COQ8A, COX17, CPSF6, CPSF7, CUL1, CUL4B, DAG1, DCC, DCP1A, DCP1B, DCTD, DDI1, DMAP1, DNMT1, DPH2, DRG1, DVL2, DVL3, EIF3G, EP400, EXOC7, FGF2, GFAP, GGA2, GGA3, GLP1R, GOPC, HJURP, IKZF1, IKZF3, IL1A, ING1, ING2, ING3, ING4, ING5, KASH5, KAT2A, KEAP1, KLHL2, KLHL3, LAMB1, MBP, MCM2, MCM4, MCM5, MCM7, MCMBP, MDFI, MED6, MEOX2, NASP, NEDD4, NUP98, OPTN, PAK1, PASK, PLS1, PRRC1, PSMD5, PTPA, RAB4A, RAB5A, RAD51, RAF1, RAN, RBPMS, RCOR3, RTKN, RUSC2, SAXO1, SF3B4, SGF29, SGTA, SOX30, SP100, SPOP, SRCAP, SRRM2, SSBP2, SSU72, STX19, TBCE, TCL1A, THAP1, TNIP1, TOR1A, UBA1, UBC, UBE2K, UNKL, URM1, VHL, VPS4B, VPS72, WASL, WBP11, WBP2, WBP4

Column: DataSheet4.xlsx-GRN_ontology_analysis-Unnamed_13
Caption: Click here for additional data file
Genes (5): CLCN1, PAICS, RBPJ, RPL39, SEC61A1

Column: DataSheet5.xlsx-DEGs_ontology-Unnamed_5
Caption: Click here for additional data file
Genes (211): ACADVL, ACTR3, AHCTF1, AMER1, ANKLE2, ARF4, ATF1, ATF2, ATN1, AVEN, BBS2, BCAR3, BCL2L11, BNIP3L, BRCA1, BRD2, CARD10, CBFB, CBX8, CCDC187, CCNB1, CCNB2, CCNH, CCNK, CCT2, CCT3, CDK9, CDKN1A, CDKN1B, CEBPA, CEBPB, CEP126, CERS3, CHUK, CLIC4, CLTC, CMAS, CPNE8, CRCP, CREBBP, CREBZF, CRTC2, CSF1R, CSF2, CSF3, CUL1, CXCL8, CYFIP1, DCTN6, DDR1, DDX3X, DDX5, DLX1, DOCK5, DOCK6, DUSP4, DYNC1I2, EIF4A1, EIF5A, ELMOD2, EML4, ERCC6L, ERRFI1, EXD2, FBXO27, FBXW4, FKBP1A, FOXA1, FOXC1, FOXC2, FTO, FZD2, GADD45B, GMFB, GOLT1B, GPSM1, GPSM2, GRB7, GSK3B, HDAC2, HDAC3, HEXIM1, HOXC13, HRK, HSP90AB1, HSPA9, IDI1, IL11, IL1R1, IL1RN, IPO13, IPPK, IRAK1, IRAK2, IRS1, ITGB1, ITSN2, JAG2, KANK1, LATS1, LPGAT1, LYN, MACF1, MAML2, MAP2K3, MAP2K4, MAPKBP1, MED1, MINK1, MTMR2, MUS81, NANP, NCKAP1, NFKBIA, NLRX1, NOTCH2, NOTCH3, NRAS, NRP1, NUMA1, OSER1, PARP10, PCNA, PGAP1, PHLDB1, PIAS3, PIAS4, PID1, PIWIL2, POGLUT1, PPP1R12A, PPP1R15A, PPP1R15B, PRKAA1, PRR5, PRR7, PSMD12, PSMD8, PTGER4, PTPN1, PTPRK, PTPRU, PYCARD, RAB1A, RAB2A, RALA, RAP1B, RARG, RB1, RBM27, RIPOR1, RNF20, RNMT, ROCK1, RORA, RPL4, RPL5, RRAD, RTKN, RTP4, RXRB, SAMD8, SCARB1, SEMA5A, SERPINE2, SETD5, SF3B4, SH3KBP1, SHH, SLC26A2, SLC27A1, SMAD2, SMAD4, SPARC, SRC, SRXN1, STAT1, STEAP3, SYS1, TANK, TCERG1, TDRKH, TES, TFAP2A, TFRC, TJP1, TM7SF2, TNFAIP3, TOP2A, TRAF3IP2, TRAF6, TRAM1, TRIO, TRRAP, TRUB1, UBE2D2, UBE2D4, UBXN2A, USP10, USP13, USP14, USP36, USP7, VIPR1, VPS29, YAP1, YWHAB, YWHAE, YWHAQ, ZNF451, ZNF512B

Column: DataSheet5.xlsx-DEGs_ontology-Unnamed_6
Caption: Click here for additional data file
Genes (284): AHCTF1, ALAS1, ANKLE2, ANKRD17, ANKRD26, ARF4, ARL6, ARV1, ASAH1, ATF2, ATN1, B4GALT1, B4GALT3, BCL10, BEX3, BTG3, BUB1B, CARD10, CASP8, CASP9, CCNB1, CCNK, CCNT1, CCNT2, CCP110, CCT2, CCT3, CCT6A, CDKN1A, CDKN1B, CDKN2C, CEBPA, CEBPB, CELF1, CEP126, CERK, CERS4, CGAS, CHD3, CHUK, CIB1, CLIC4, CLSTN1, CLTB, COL18A1, CPNE8, CREBBP, CRKL, CRTC3, CSF1R, CSF2, CSF3, CTF1, CXCL8, CYFIP1, DAXX, DCLRE1A, DDX3X, DDX5, DGKD, DIMT1, DNAJC2, DOT1L, DUSP1, DUSP16, DUSP19, DUSP5, DYNC1H1, DYNC1I2, EDN1, EEA1, EIF4A3, ELK1, EP300, ERAP1, ERCC6L, ERRFI1, FAM114A2, FBXO27, FCMR, FLCN, FOXA1, FOXC1, FOXK2, FZD1, FZD2, GADD45A, GFI1, GMFB, GNPDA1, GOLGA2, GPAM, GRB7, GSK3A, GSK3B, HDAC2, HDAC3, HEBP2, HIP1, HOXC13, HSP90AB1, IL1RAP, IL1RN, IL20, IL33, IL6, IRF3, IRS1, ITGB1, ITGB5, ITSN1, JAG2, JUN, KANK1, KDM5B, KEAP1, KIF11, KIFC3, KITLG, LAMA5, LATS1, LDB1, LIN54, LMBR1L, LYN, MACF1, MAGED1, MAML1, MAML2, MANEA, MAP2K1, MAP2K3, MAP2K4, MAP3K3, MAPK14, MAPK8, MAST4, MCFD2, MED1, MEF2A, MEF2C, MOAP1, MTMR14, MYC, MYLIP, MYO10, NAB1, NCKAP1, NCOA2, NFKBIA, NLRX1, NOC2L, NOTCH1, NOTCH2, NOTCH3, NPM1, NRAS, NRP1, NUMA1, NUP205, NVL, OTUD4, PANK3, PARN, PARP1, PATJ, PCNA, PELI3, PGAP1, PHLDB1, PIAS3, PIAS4, PID1, PLEKHF1, PLK1, PNKP, PPM1L, PPP1R13B, PPP1R15A, PPP2CA, PPP3R1, PRKCI, PRUNE1, PSMD11, PSMD12, PSMD7, PTPRS, PTPRU, PXN, PYROXD1, RAB1A, RAB3A, RALA, RAP1B, RAP2C, RARG, RB1, RGCC, RIPK2, RIPOR1, RNH1, RNMT, ROCK1, ROCK2, RPL4, RPL5, RPS6KA3, RRAS, RTKN, SATB1, SCARB1, SDCBP, SEC23A, SEMA3A, SEMA4D, SEMA5A, SH3KBP1, SHC1, SLC27A1, SMAD2, SMARCAL1, SMARCB1, SMARCD1, SMC5, SMURF2, SOCS3, SPARC, SRF, SRXN1, STAT1, STAT3, STEAP3, STK11, SYAP1, SYS1, TAF9, TCERG1, TES, TFAP2A, TFRC, TGFA, TGFB1, TGFB2, TGIF1, TMF1, TNF, TNFAIP3, TNFSF15, TP53RK, TRAF3IP2, TRAF6, TRIO, TRRAP, TRUB2, TUBA1C, TUT7, TWF2, UBA6, UBC, UBE2B, UBE2D1, UBE2D2, UBE2D3, UBE2D4, UBE2Z, UBE3C, USP15, USP4, VASP, VPS29, WASHC4, WDR48, WFIKKN1, WNT2B, WWTR1, YAP1, YES1, YWHAB, YWHAE, ZMYND8, ZNF174, ZNF175, ZNF512B, ZRANB1

Column: DataSheet5.xlsx-DEGs_ontology-Unnamed_7
Caption: Click here for additional data file
Genes (311): ACTB, ACTN1, ACTR2, ADARB1, AHCTF1, AKT3, ALAS1, ANKRD26, ANXA1, AP5Z1, AREG, ARHGAP1, ASAH1, ASH2L, ATF2, ATN1, AXIN1, BATF2, BCL2, BCL2L11, BIK, BTG1, BUB1B, CASP8, CASP9, CBX6, CCNF, CCNH, CCNJ, CCNK, CCNT1, CCNT2, CCT2, CCT6A, CDC25C, CDH3, CDK5, CDKN1A, CDKN1B, CDKN2A, CEBPA, CEBPB, CELF1, CELSR1, CERK, CETN2, CHUK, CITED2, CLSTN1, CLTC, CLU, CRCP, CREBBP, CRTC2, CRTC3, CSF1, CSF2, CSF3, CSNK1A1, CSTA, CTBP2, CTDP1, CTNNB1, CTNNBIP1, CXCL8, CYFIP1, CYP2R1, DCTN2, DDX3X, DDX5, DGKD, DKC1, DOCK5, DTX4, DUSP19, DYNC1H1, DYNC1I2, DYRK1A, EHF, EHMT2, EIF2AK1, EIF4A3, ERCC6L, ETFA, FBLIM1, FBXO27, FERMT2, FGFBP1, FHL2, FNTA, FOXC1, FOXC2, GADD45A, GATA6, GCC1, GDI1, GFI1, GFPT2, GMEB2, GNL3L, GOLGA2, GPSM2, GSK3A, GSK3B, HDAC11, HDAC2, HDAC3, HEATR1, HIP1, HIPK1, HMGB2, HNRNPU, HOOK3, HOXC13, HSP90AB1, HSPA4L, HSPB1, ICAM1, ICE1, IFIT5, IFT172, IL11RA, IL1B, IPO7, IRAK1, IRAK4, IRS1, IRS2, ITGA3, ITGB4, ITGB5, ITSN1, JADE1, JAG1, JUN, KEAP1, KHDRBS1, KIRREL1, LAMA5, LAMB3, LCK, LMNB1, LRSAM1, MAML1, MAML2, MAP2K1, MAP2K4, MAP3K3, MAPK13, MAPK14, MAST3, MCFD2, MCTP1, MEAF6, MED1, MEF2C, MOB1B, MPV17L2, MTMR9, MVK, MYC, NAB1, NCBP2, NCF2, NCKAP1, NDRG1, NHERF1, NLRC5, NOTCH1, NR1H2, NR2E1, NR3C1, NUP205, NVL, NXN, NXT1, PAK1IP1, PARD6A, PCNA, PDCD6IP, PDGFB, PELI3, PGAP1, PHLDB1, PIAS3, PID1, PITPNB, POM121, POP4, PPM1B, PPP1R13B, PPP2CA, PPP2R2A, PPP3CC, PQBP1, PRDM4, PRELID1, PRKAA1, PRMT1, PRMT3, PSMD12, PSMD14, PSMD8, PTPN1, PTPRK, PTPRU, PYCARD, RAB1A, RAB22A, RAB3A, RALA, RALB, RAP2C, RASGRF2, RBL1, RBM25, RBPJ, RNMT, ROCK1, ROCK2, RORA, RPL5, RPS6KA3, RRAD, RXRA, RYK, SAMD8, SEC23A, SEMA3A, SERPINE1, SERPINE2, SGMS1, SH3KBP1, SH3RF1, SHC1, SHQ1, SLC27A1, SLC9A1, SMAD3, SMAD4, SMARCAL1, SMARCB1, SMC5, SMG1, SMURF1, SOCS1, SOX2, SPARC, SPPL2B, SRC, SRF, STAT1, STEAP3, STON1, STX16, SYAP1, TAB3, TCERG1, TCF7L2, TENT4A, TESK1, TFE3, TFRC, TGFA, TGFB1, TGFB1I1, THRA, TLE1, TNC, TOR1A, TP53RK, TRAF3IP2, TRAF6, TRAM1, TRIO, TRMT10C, TRRAP, TUBA1B, TUBB, TUBGCP2, TWF1, TXNIP, UBC, UBE2D1, UBE2D2, UBE2D3, UBE2Z, UBE3C, UBXN2A, USP15, USP2, USP5, USP7, VBP1, VPS29, WEE1, WFIKKN1, WIPF2, WNT2B, WWC1, WWTR1, XPA, XRCC5, YES1, YWHAB, YWHAE, YY1, ZBTB1, ZDHHC24, ZFP36, ZNF175

Column: DataSheet5.xlsx-DEGs_ontology-Unnamed_8
Caption: Click here for additional data file
Genes (350): ABCA13, ACTB, ACTN1, ADARB1, ANKLE2, ANXA1, ANXA8L1, ARHGEF28, ARID4B, ARL6, ARRB2, AURKA, AXIN1, B4GALT1, BAG6, BBC3, BCL10, BCL11B, BICD1, BRCA1, BRD1, BTG1, BTG3, BUB1B, CASP3, CASP7, CASP8, CASP9, CBFB, CBY1, CCDC125, CCDC88B, CCNB2, CCNC, CCND1, CCNF, CCNH, CCNJ, CCNK, CCNT1, CCNT2, CCP110, CDC25C, CDCA8, CDK1, CDKN1A, CDKN1B, CDKN2A, CEBPG, CELF1, CEP19, CETN2, CGAS, CHD3, CIB1, CITED2, CLIC4, CNN2, CPNE8, CREBBP, CRKL, CSF1, CSF2, CSF3, CSNK1A1, CTBP2, CXCL8, CYFIP1, DAXX, DCAF4, DCTN2, DCUN1D5, DDX3X, DDX5, DGKD, DIXDC1, DKC1, DNAJB6, DUSP19, DYNLL1, DYRK1A, ECI2, EGR3, EHMT2, EIF2AK3, EIF4A3, EIF4ENIF1, ELL, EP300, ERBB3, ESR1, ETS1, FBXO27, FBXO28, FBXW11, FDXR, FGF2, FGFBP1, FGFRL1, FITM2, FLCN, FOS, FOXK1, FOXO3, FOXO4, FOXO6, FZD2, FZD4, FZD7, GATA3, GCC1, GDI1, GDI2, GFI1, GFPT1, GMNN, GOLGA2, GOLT1B, GPBP1, GPSM2, GRN, GSK3A, GSK3B, HDAC11, HDAC2, HDAC3, HFE, HIP1, HIP1R, HJURP, HMGB2, HNRNPU, HOMER2, HOXC13, HSP90AB1, HSPA8, HSPB1, IFIT3, IFIT5, IFNGR1, IL1B, IL1RAP, IL20, IL27RA, ILK, INAVA, IPO5, IRAK1, IRS1, IRS2, ITGB5, ITSN1, JMJD1C, KCTD10, KEAP1, KIF11, LAMA1, LAMB3, LDB1, LIMCH1, LIMK2, LMAN2L, LMNB1, LOXL2, LRP5, MAGED1, MAGEF1, MALT1, MAML1, MAML2, MAPK8, MAPKAPK3, MEF2C, MOSPD2, MPV17L2, MRTFA, MSI2, MTMR9, MVP, MYC, NAB2, NAPEPLD, NCKAP1, NFATC3, NFE2, NFYA, NHERF1, NLGN2, NLRC5, NOTCH1, NR1H2, NR1H3, NR3C1, NR3C2, NRP1, NUDT2, NUMA1, NUP205, NVL, NXN, PARN, PARP2, PARP4, PDCD6IP, PDGFB, PHC2, PHF23, PID1, PKMYT1, PLAUR, PLEKHA1, PLXNA2, PMAIP1, PNKP, POGLUT1, POM121, PPM1L, PPP1R10, PPP2CB, PPP2R1B, PPP2R5A, PPP2R5D, PPP3CA, PRMT1, PSEN2, PSMD11, PSMD13, PSMD14, PSMD5, PSMD7, PSMD8, PTBP1, PTPN11, PTPN12, PTPRJ, PXN, PYCARD, RAB1A, RAB43, RALA, RAP2A, RARG, RASGRF2, RBM15, RBPJ, RELA, RHOBTB3, RIPK2, RNASEL, RNF4, RNH1, ROCK1, ROCK2, RORA, RPF2, RPL3, RRP8, RTKN, RXRB, SDC4, SEH1L, SEMA3A, SERPINE1, SERPINF2, SGMS2, SH3KBP1, SH3RF1, SHC1, SHQ1, SIRT1, SLC44A2, SLC46A1, SLC7A11, SMAD3, SMAD4, SMARCB1, SMARCD3, SMURF1, SOCS1, SOWAHC, SOX2, SPHK1, SPPL2B, SRC, SRF, STAM, STAT1, STEAP3, STK10, STK11, STMN3, SUFU, SYS1, TAB2, TAB3, TACO1, TACSTD2, TAF13, TAF9, TANK, TBCD, TCP1, TESK1, TFAP2C, TFDP2, TFG, TFRC, TGFA, TGFB1, TGFB1I1, TMOD3, TNC, TNF, TNFAIP3, TNFRSF10B, TNFSF15, TNIP1, TP53RK, TRIO, TRRAP, TUBB, TUBB4B, TUBB6, UBA6, UBE2D1, UBE2D2, UBE2D3, UBE2L6, UBR4, USP2, VDR, WDR45, WDR48, WFIKKN1, WNT10A, WNT5A, WTAP, WWC1, WWC2, WWTR1, XRCC5, YES1, YWHAB, YWHAQ, YY1, ZBTB1, ZDHHC21, ZFAND6, ZNF174, ZNF175

Column: DataSheet5.xlsx-DEGs_ontology-Unnamed_9
Caption: Click here for additional data file
Genes (353): ACTB, ACTG1, ACTR1A, ADAR, AKR1C3, ANKLE2, AQP3, AREG, ARHGAP17, ARHGEF10L, ARID4B, ARRB2, ASNS, AURKA, BACH1, BBC3, BCL11A, BCL2, BCL2L11, BMF, BMP6, BTG1, BUB1B, BZW1, CASP4, CASP7, CASP8, CASP9, CBL, CBLC, CCDC125, CCDC88A, CCNB1, CCNC, CCND1, CCNF, CCNH, CCNJ, CCNT1, CCNT2, CCP110, CCT8, CDC25B, CDC25C, CDCA8, CDKN1B, CDKN2A, CEBPB, CEBPD, CELF1, CELSR2, CENPA, CEP250, CETN2, CIB1, CITED2, CLDN1, CLTC, CLU, COPA, CREB3L2, CREBBP, CRKL, CSF1, CSNK1A1, CSTA, CTBP2, CTSH, CUL1, CYP27B1, DAG1, DDX21, DDX3X, DHX36, DKC1, DNAJC7, DOCK5, DPYSL2, DTX2, DUSP10, DUSP19, DUSP8, DYNLL2, EEA1, EFNA5, EHMT2, EIF4A3, ELL, EP300, EPB41, ETS2, FBXO28, FGF2, FGF5, FKBP14, FOXC1, FOXO3, FOXO3B, FOXO4, FPGT, FURIN, FZD4, FZD7, GADD45A, GALNT2, GATA3, GATA6, GCC1, GDI2, GNA15, GNAI3, GOLGA2, HACD3, HDAC11, HEG1, HERC2, HFE, HIP1, HMGB2, HNRNPU, HSP90AB1, HSPB1, HSPB3, ICE1, IFIT2, IFIT3, IFIT5, IL1RAP, IL27RA, ILDR1, ILK, INPP5D, INSIG2, IQGAP1, IRAK1, IRAK2, ITGA3, ITGAV, ITGB4, ITGB5, ITSN1, JADE1, JRK, KCTD6, KEAP1, KIF11, KIF15, LATS2, LDB1, LDLRAP1, LIMK1, LIMK2, LIPE, LRP5, LRP8, LRRFIP1, LTN1, LZTFL1, MAEA, MAML1, MAPK14, MAPK8, MAPKAPK3, MAST2, MBNL1, MCM7, MECOM, METRNL, MINK1, MMP9, MOGAT2, MTSS1, MVP, MYC, MYLK, NAB1, NCF2, NEDD4L, NEK7, NFKB1, NLGN2, NMD3, NOC2L, NOL3, NPM1, NR1H2, NR1H3, NR2E1, NR3C1, NRAS, NRP2, NSUN2, NUDT2, NUF2, NUMA1, NXN, PAK1IP1, PARD3, PARD6A, PARN, PARP1, PARP16, PDCD10, PDGFA, PDGFB, PELI3, PHF23, PID1, PIK3R3, PIM1, PKD1, PKMYT1, PLEKHB2, PLEKHG5, PLXNA1, PNKP, POM121, PPIF, PPP1R13B, PPP2CA, PPP2R1B, PPP2R2A, PPP2R5B, PPP2R5D, PPP3CA, PQBP1, PRKAG2, PRKCD, PROC, PSEN1, PSMD2, PSMD7, PSMD8, PTPRK, PXDN, PYCARD, RAB21, RAB43, RALB, RAP1A, RAP2A, RASGRF2, RASIP1, RBPJ, RIPOR1, RNF19B, RNF5, RNH1, RNMT, ROCK1, ROCK2, RORA, RPL3, RPL5, RPS6KA2, RPS6KA3, RPTOR, RRP8, RTKN, SDC4, SDCBP, SEH1L, SEMA7A, SERPINE1, SGMS1, SH2D3A, SHC1, SHH, SLAIN2, SMAD3, SMAD4, SMARCB1, SMARCC1, SMARCD3, SMC5, SMOX, SNAP23, SNRNP70, SNW1, SOX2, SPAG5, SPARC, SPHK1, SRC, SRXN1, STAM, STARD13, STAT1, STAT3, STK11, STX17, SYAP1, SYNCRIP, TAB1, TAB2, TANK, TCP1, TESK1, TFRC, TGFA, TGFB1, TGFB1I1, THBS1, TIAL1, TINAGL1, TMTC3, TNF, TNFAIP3, TNFRSF10B, TNIP1, TNIP2, TOMM20, TP53AIP1, TPGS2, TRAF1, TRAF2, TRAF6, TRIO, TRRAP, TUBA4A, TUBB4B, TWF1, TWF2, TWIST2, TXN2, UAP1L1, UBE2D1, UBE2D2, UBE2D3, UBE2L6, UBE2Z, UFL1, USP2, USP34, WDR75, WNT5A, WNT5B, WNT7A, WWC1, XPC, YES1, YWHAB, YY1, ZC3H12A, ZC3HAV1, ZDHHC1, ZDHHC21, ZFAND6, ZFHX3, ZFP91, ZFYVE1, ZMYND8, ZNF174

Column: DataSheet5.xlsx-DEGs_ontology-Unnamed_10
Caption: Click here for additional data file
Genes (357): AATF, ABCA12, ACTB, ACTN1, ACTR1A, ADIPOR1, AKAP17A, AKT3, AMOTL2, ANTXR2, ANXA1, AREG, ARHGAP1, ARHGAP5, ARHGEF10L, ARHGEF28, ARID4B, ARIH2, ARL6IP5, ARRB2, ASAP3, ATRAID, AUP1, BAG6, BATF3, BBC3, BCL10, BHLHE41, BICD1, BID, BRCA1, BTG1, BUB1B, CASP2, CASP8, CASP9, CBFB, CBL, CBLC, CCDC125, CCDC47, CCNC, CCND1, CCNF, CCNH, CCNT2, CCP110, CCT6A, CCT7, CCT8, CDC25B, CDC73, CDCA8, CDKN1A, CDKN1B, CDKN2A, CETN2, CFLAR, CHEK1, CHORDC1, CHUK, CIB1, CITED2, CLTC, CLU, CORO1A, CRKL, CRTC3, CSF1, CSTF3, CUL1, CWC22, CXCL1, DAB2, DAB2IP, DAPK3, DCAF1, DCTN2, DCUN1D3, DDIT3, DDX3X, DEDD2, DENND3, DHX33, DIXDC1, DKC1, DOCK9, DPYSL3, DUSP10, DUSP16, DUSP19, DUSP6, DYNLT1, EEF2K, EFCAB7, EGFR, EHMT2, EIF2AK3, EIF2S2, EIF4A3, EIF4ENIF1, ELK3, ELL, ELOA, EMILIN1, EP300, ERLIN1, ESR1, FAF2, FGF2, FGF5, FLCN, FLNA, FNTA, FOS, FOXO3, FRAT1, FURIN, FYN, FZD4, GALNT1, GATA2, GATA3, GBA2, GJA1, GLI1, GLI3, GLO1, GMNN, GOLGA2, GOLGA4, GSK3A, HACD2, HDAC11, HEG1, HFE, HGS, HIF1A, HIP1R, HMGB2, HMMR, HNRNPU, HOXC13, HSP90AB1, HSPB1, ICAM1, IFIT1, IFIT2, IFIT3, IFIT5, IFNGR2, IQGAP1, IRAK2, IRS1, IRS2, ITGAV, ITGB4, ITSN1, JADE3, JAG1, KEAP1, LAMC2, LBR, LCK, LIF, LIMK1, LIPE, LMNB1, LRP5, LZTFL1, MAML1, MANEA, MAP1LC3B, MAPK7, MAPKAPK2, MBNL1, MDK, MECOM, MED15, MEF2D, MIB1, MINK1, MKI67, MOV10, MPV17L2, MSI2, MTERF1, MTMR4, MYADM, MYC, MYLK, NAB2, NAPG, NCF2, NEDD9, NEK7, NMD3, NOL3, NOTCH1, NR1H3, NR3C1, NRF1, NUAK1, NUCKS1, NUDT14, NUDT2, NUMA1, OPHN1, PAIP2B, PARN, PATJ, PCNA, PDGFA, PGM3, PIDD1, PIK3C2G, PIK3R3, PIP4K2A, PKD1, PLEKHA7, PLK1, PMEPA1, PPARG, PPM1F, PPP2CA, PPP2R1B, PPP2R2A, PPP2R5A, PPP3CA, PRDM1, PRICKLE1, PRKAG2, PRMT1, PSEN1, PSEN2, PSIP1, PSMD14, PSMD2, PSMD5, PSMD7, PSMD8, PTK2, PTPN12, PTPRH, PTPRJ, PTPRK, PUS1, PWP1, PXN, PYCARD, RAB40B, RABGEF1, RACGAP1, RALB, RAP1A, RAP2B, RBPJ, RELA, RHOC, RNF19B, RNF2, ROCK1, ROCK2, RPS27A, RPS6KA1, RPS6KA2, RPS6KA3, RRAS2, RRP8, RUNX1, RXRA, SAR1B, SDCBP, SECTM1, SEMA3C, SERPINE1, SGPP1, SHC1, SIRT1, SIX1, SLAIN1, SLAIN2, SMAD3, SMARCB1, SMC5, SMURF2, SORD, SOX2, SOX9, SPARC, SPDL1, SPHK1, SPRY4, SRC, STAT1, STK26, STK4, STMN3, STON1, SUPT20H, SYNE3, TAB1, TAF9, TANK, TCP1, TESK1, TFAP2C, TFAP4, TFG, TFRC, TGFA, TGFB1, TGFBR1, TGIF2, TIAL1, TIRAP, TM7SF3, TMEM53, TNC, TNF, TNFAIP3, TNFRSF10A, TNKS2, TRAF1, TRAF6, TRIM8, TRIO, TRRAP, TTBK2, TTK, TTL, TUBA1A, TUBA1C, TUBA4A, TUT4, UBC, UBE2D1, UBE2D3, UBE2E1, UBE2L6, VPS4B, WDR75, WDR91, WIPF2, WNT5A, WNT7A, WNT7B, XPA, YWHAB, YWHAZ, ZC3HAV1, ZFAND1, ZFP36L2, ZFP91, ZMYND8, ZNF205, ZXDC

Column: DataSheet5.xlsx-DEGs_ontology-Unnamed_11
Caption: Click here for additional data file
Genes (365): AATF, ACTB, ACTG1, ACTN1, ACTR1A, ADD3, ADRA1B, AIFM2, AKAP8L, AMOTL1, ANXA1, APLP2, AREG, ARHGAP1, ARHGAP17, ARHGAP24, ARHGEF18, ARID4B, ATRAID, AURKA, AXIN1, BACH1, BAZ1B, BAZ2A, BBC3, BCL2, BRCA1, BRMS1, BUB1B, CAMSAP2, CASP1, CASP4, CASP6, CASP7, CASP8, CBL, CBLC, CCNA2, CCNC, CCND1, CCNI, CCP110, CCT5, CCT6A, CCT7, CCT8, CDK1, CDK6, CDKN1B, CELSR1, CENPA, CHEK1, CIB1, CITED2, CLSTN1, CLTB, CLTC, CLU, COPB1, CRKL, CSF1, CSNK1A1, CUL1, CXCL1, CXCL3, CXCL8, DAB2IP, DCAF1, DCAF4, DCUN1D4, DDX17, DDX3X, DLL4, DUSP16, DUSP7, DUSP9, DZIP1L, E2F4, EFCAB7, EFNA5, EGFR, EGR1, EHMT2, EIF2AK3, EIF2S1, EIF4ENIF1, ELOA, ELOC, EP300, EPC1, ERFE, ETFA, EVPL, F2RL1, FAM110C, FAS, FASTKD4, FBXW11, FGF2, FGF5, FGFR2, FHL1, FNTA, FOXO1, FOXO3, FOXO6, FOXP1, FRS2, FYN, GADD45A, GATA2, GATA3, GBA2, GCNT2, GFI1, GJA1, GMNN, GNA13, GNG2, GNPNAT1, GOLGA2, GOLGA4, GOSR2, HACD4, HDAC7, HELZ2, HERC2, HFE, HGS, HIF1A, HLTF, HMGA2, HMGB2, HNRNPLL, HNRNPU, HSF1, HSPA1L, HSPB1, HSPD1, IFIT1, IFIT3, IL36B, ILK, ING1, INSIG1, IPO5, IPO7, IQGAP1, IRAK1, ITGA2, ITGA3, ITGAV, JADE1, JADE3, JAG1, JUN, KEAP1, KIF11, KIF15, KIF5B, LAMA1, LIFR, LIPE, LMNB1, LOXL2, LPAR1, LRP5, LTN1, MALT1, MAP1LC3B, MAP2K7, MAP3K4, MAP3K8, MAPK14, MBIP, MECOM, MED15, MED18, MEN1, METTL3, MIB1, MVP, MYC, MYL12B, MYLK, NAMPT, NCF2, NDEL1, NEDD4L, NEK2, NFKBIE, NID1, NMD3, NOC2L, NOTCH1, NR2F2, NR3C1, NSF, NUCKS1, NUF2, NUP160, PANX1, PARN, PARP1, PARP14, PDGFA, PDGFB, PGM3, PHLDB2, PIAS4, PIK3C2A, PIK3CD, PIP5K1C, PKD1, PLA2G4A, PLA2G6, PLAU, PLAUR, PLK1, PLXNA2, PPP2CA, PPP2CB, PPP2R1B, PPP2R2A, PPP2R5D, PPP4R1, PPP6R1, PRICKLE1, PSEN1, PSEN2, PSMD1, PSMD13, PSMD2, PSMD5, PSMD7, PSMD8, PTPN11, PTPRK, PYCARD, RAB21, RAB40C, RAB43, RABGEF1, RACK1, RAP2B, RB1CC1, RBPJ, RCHY1, RHOC, RND1, RNF135, RNF19B, ROBO1, ROCK1, ROCK2, RORA, RPL3, RPS27A, RPS6KA1, RPS6KA2, RPS6KA3, RPTOR, RRBP1, RRP8, RTF1, RTKN, SAPCD2, SAV1, SDC4, SEH1L, SERPINE1, SESN2, SGMS2, SH2D3C, SHH, SHMT2, SIX1, SLAIN1, SLC6A2, SLC7A11, SMAD3, SMARCD3, SMURF1, SNAP23, SOX15, SOX2, SOX9, SPDL1, SPG7, SPRED1, SRC, STAT1, STAT3, STK11, STK26, STK39, STMN1, STON1, SYAP1, SYDE1, SYNE3, SYNGAP1, TAF11, TAOK2, TCP1, TENT4A, TESK1, TFG, TFRC, TGFA, TGFB1, TGFB2, TGFBR2, TGFBRAP1, THBS1, THRA, TIAL1, TICAM1, TMEM53, TMEM97, TNF, TNFAIP3, TNFRSF10A, TNFSF10, TNIP2, TP53AIP1, TRAF1, TRAF2, TRAF6, TRIM6, TRRAP, TTC8, TUBA1B, TUBA1C, TUBB6, UBC, UBE2D1, UBE2D3, UBE2L6, UBE2N, UBE2Z, UBE3A, USO1, USP34, VCL, VEGFA, VEGFB, VPS35, WASL, WIPF2, WNT5A, WNT7A, WTIP, WWC2, XPC, YWHAB, YWHAZ, YY1, ZC3H12A, ZFP36, ZFP36L1, ZFP36L2, ZFYVE27, ZNF287, ZNF326

Column: DataSheet5.xlsx-DEGs_ontology-Unnamed_12
Caption: Click here for additional data file
Genes (380): ABCC3, ACTR1A, ADARB1, AGO3, AIFM2, AKAP13, AKT3, ALDH3B2, ALG8, ALKBH3, AMIGO2, ANTXR1, AQP3, ARFIP2, ARFRP1, ARHGAP1, ARHGAP17, ARHGEF10L, ARHGEF28, ARID4B, ARL6IP5, ARRB2, ATG12, ATP5IF1, AUP1, AURKA, AXIN1, BACH1, BAZ1B, BBS12, BCL10, BCL2L1, BCL2L11, BCL9L, BICD1, BID, BMP4, BOK, BRAF, BRCA1, BTRC, CAMSAP1, CASP1, CASP10, CASP3, CASP6, CASP9, CBFB, CBLC, CCNA2, CCNB2, CCNC, CCND1, CCNG2, CCNH, CCNL2, CCNT1, CCT4, CCT5, CCT7, CCT8, CD36, CDC25C, CDC73, CDH1, CDK1, CEBPD, CEBPG, CELSR1, CEP97, CGN, CHD3, CHEK1, CIB1, CITED4, CKS1B, CLASP2, CLDN1, CLU, CRKL, CTNNB1, CUL1, CXCL2, CXCL3, DAB2IP, DACT1, DCAF1, DDIT3, DDX3X, DLL4, DNAJB2, DOCK7, DOCK8, DPF3, DPYSL2, DPYSL3, DSTYK, DTX4, DUSP16, DUSP19, DUSP6, E2F7, EFNA5, EGFR, EGR2, EIF4ENIF1, ELOC, EMILIN1, EP300, EPAS1, EPC1, ERBB3, ERLIN2, ETS1, EVA1A, FAM110C, FAM120B, FAM53C, FAT4, FBXO22, FBXO3, FDXR, FERMT2, FGF5, FGFR2, FLCN, FLNA, FN1, FNTA, FOXO1, FOXO3, FOXO3B, FOXO4, FURIN, FXR1, GADD45G, GATA3, GDI1, GJA1, GNA13, GNG5, GOLGA2, GOLGA4, GOSR2, GPBP1, HDAC9, HMGCR, HNRNPU, HOXC13, HSD17B4, HSF1, HSPA2, HSPB1, IFIT1, IFIT2, IFIT3, IL1B, ING1, INTU, IPO5, IPO7, IRAK1, IRS2, ITGA2, ITGAV, ITSN1, JADE1, JADE2, JADE3, KATNA1, KEAP1, KIF13B, KLC1, KLF4, KLHL12, KPNA1, LATS1, LDB1, LITAF, LMNB1, LOXL2, LRP6, LTN1, MAD2L2, MAML2, MAP2K7, MAP3K20, MAP3K7, MAP3K8, MAPK7, MAPK8, MAPKAPK2, MED17, METRNL, MINK1, MMP9, MTERF1, MTMR4, MTMR6, MYBBP1A, MYC, MYL12B, MYLK, MYO6, MYO9A, NCF2, NCOA6, NDE1, NDEL1, NEDD4L, NELFA, NEURL1B, NLRC5, NOC2L, NR3C1, NUDT2, NUP133, NUP160, PAIP2B, PARP9, PCLO, PDK2, PIAS4, PIK3C2A, PIK3CD, PIK3R3, PIM1, PIP4K2B, PKD1, PLA2G6, PLD1, PLXNA1, PPP1R13B, PPP1R35, PPP2CA, PPP2CB, PPP2R1B, PPP2R2A, PPP2R5B, PPP6R3, PRDX2, PRICKLE1, PRKAG2, PRKCD, PRMT1, PSEN1, PSEN2, PSMA7, PSMD2, PSMD5, PSMD7, PSMD8, PTGS2, PTK2, PTK2B, PTK6, PTPA, PTPN11, PTPN2, PTPN6, PTPRG, PTPRJ, PTTG1, PUS7, PWP1, PYCARD, RAB26, RAB43, RABGEF1, RAC2, RAD23B, RALGDS, RASAL2, RBPJ, RCHY1, RELA, RHOB, RHOBTB2, RNF135, RNF19B, RNF213, RNF216, RNMT, ROCK1, RORA, RPL9, RPS6KA2, RPS6KA3, RPTOR, RUNX1, RXRA, SATB2, SCAMP5, SDC3, SERPINB4, SERPINE1, SESN2, SGPP2, SH2D2A, SH3RF1, SIRT3, SLC6A2, SMC5, SMURF2, SNRNP70, SNX9, SOX9, SPDL1, SPRED2, SQSTM1, STAT3, STAT6, STK11, STK26, STMN3, STON1, SUMO3, SYDE1, SYNCRIP, SYNGAP1, TAB3, TACO1, TACSTD2, TAF5L, TANK, TENT4A, TESK1, TGFBR2, TGIF2, TGM1, THBS1, TIAL1, TLN1, TM7SF3, TMBIM1, TMEM109, TMOD3, TNC, TNF, TNFAIP1, TNFRSF19, TNFRSF1A, TNFSF10, TNKS2, TOR1AIP1, TRAF2, TRAPPC4, TRIM2, TSKU, TSPAN12, TTBK2, TUBA1A, TUBA1B, TUBA1C, TXN2, UAP1, UBASH3B, UBC, UBE2A, UBE2D1, UBE2Z, UFL1, USO1, USP34, WASL, WDR43, WIPF2, WNT5A, WNT7A, YY1, ZBTB1, ZC3H12A, ZDHHC21, ZDHHC4, ZFAND1, ZFP36, ZFP36L1, ZFP36L2, ZMYND8, ZNF18

Column: DataSheet5.xlsx-DEGs_ontology-Unnamed_13
Caption: Click here for additional data file
Genes (365): AATF, ABR, ACTG1, ACTR1A, ADAM17, ADARB1, AKAP13, AKR1C3, ALS2CL, AP1S2, AREG, ARFIP2, ARHGAP1, ARHGAP5, ARHGDIA, ARHGEF10L, ARL6IP5, ARRB2, ATAD2, ATIC, BACH1, BCL2L11, BCL2L2, BICD1, BIRC6, BLZF1, BRCA1, BTRC, CAMSAP1, CAMSAP2, CASP10, CASP2, CASP3, CASP6, CASP8, CASP9, CBL, CBLC, CBX4, CCNA1, CCNB1, CCNB2, CCNC, CCND1, CCNH, CCNI, CCNT1, CCP110, CCT4, CCT5, CCT6A, CCT7, CDC73, CDH1, CEBPG, CELSR1, CELSR2, CEP250, CHD3, CHEK1, CIB1, CLSPN, CLU, COG8, CORO1C, CRKL, CTSH, CXCL2, CXXC1, CYLD, CYP1B1, DAG1, DAPK3, DAXX, DBN1, DCUN1D2, DENND5A, DHX58, DOCK7, DOCK9, DUSP11, DUSP7, DYNLL1, E2F4, E2F8, ECT2, EDN1, EGFR, EGR3, EIF4A3, EIF4ENIF1, ENC1, EP300, EPC2, EPHB2, EREG, ETS1, ETV4, FASTKD4, FBXO22, FGF2, FLOT2, FNTA, FOXO1, FOXO3, FOXO4, FRS2, FST, FURIN, FUT1, FXR1, FYN, GABPB1, GATA2, GATA3, GJA1, GJA3, GLIPR1, GMNN, GNG4, GOLGA2, GOLGA4, GOLGA7B, GOSR1, GPER1, GRB10, GRHL2, GTF2H5, HERC2, HERC4, HIF1A, HMGB2, HMGN4, HNRNPU, HOXA7, HSPB1, HSPH1, ICAM1, ICE2, IFIH1, IL12A, IL1RAP, IL33R, IL36B, INAVA, IPO5, IPO7, IQCJ-SCHIP1, IQGAP1, IRAK2, IRS2, ITSN1, JADE1, JADE2, JADE3, KAT7, KEAP1, KIF1C, KLHL12, KREMEN1, LAMB1, LAMC2, LIMA1, LIMK2, LIPE, LMNB1, LRIG1, LRP5, LRP6, LRRFIP1, MAEA, MALT1, MAML1, MAP1LC3B, MAP2K6, MAP3K20, MAP3K4, MAP3K7, MAP3K8, MAPK12, MAPK14, MED18, MEF2A, MEF2C, MIB1, MKI67, MLST8, MOB1B, MPRIP, MTA1, MTERF1, MTMR4, MYC, MYLIP, NCOR2, NCSTN, NDEL1, NEDD9, NEK2, NELFA, NEURL1B, NFKB1, NHERF1, NID1, NOC2L, NOL3, NR1H3, NR3C1, NRAS, NTN4, NUCKS1, NUMB, NUP133, NUP160, NUP210, OASL, OXSR1, PAIP2B, PARP8, PARVA, PIAS3, PIK3C2B, PIK3CA, PIK3CD, PIK3R3, PIP4K2A, PKD1, PKMYT1, PLK1, PLXNA4, POM121C, PPM1F, PPP2CA, PPP2CB, PPP2R1B, PPP2R5A, PPP2R5B, PPP3CA, PPP3R1, PRDM1, PRDX2, PRKAG2, PRMT1, PSEN1, PSMA7, PSMD2, PSMD5, PSMD7, PSMD8, PTCH1, PTGS2, PTPN11, PTPN2, PTPN6, PTPRE, PTPRJ, PUS7L, PVR, PYCARD, RAB23, RAB43, RAC2, RACK1, RAPGEF2, RASGRF2, RBPJ, RCHY1, RELA, RHOB, RND1, RNF19B, RNF4, ROCK2, RORA, RPL9, RPS27A, RPS6KA1, RPS6KA2, RPS6KA3, RRP9, S100A10, SCAMP5, SDC3, SERPINB3, SESN2, SFN, SGPL1, SGPP1, SH3RF1, SHB, SIRT1, SKA2, SKP2, SLC7A11, SMYD2, SNW1, SORD, SOX15, SOX2, SOX9, SPHK1, SPRED1, SPRED2, SRF, STARD3, STAT1, STK11, STK4, STMN1, SUFU, SULT2B1, SUPT16H, SUPT20H, SYNCRIP, SYNPO, TAB2, TCP1, TCTN3, TFDP2, TFG, TGFA, TGFBR2, TJP1, TLR3, TMED7, TNF, TNFAIP1, TNFSF10, TNIP1, TOLLIP, TP53INP1, TPGS2, TRIM5, TRIM8, TRIOBP, TSKU, TUBA1A, TUBA1B, TUBB2A, TUBB6, TWF1, TWF2, TXN2, UBC, UBE2D1, UBE2L6, UBE2N, UBE2Z, UBE3A, VEGFA, VEGFC, VPS35, WASL, WDR43, WDR91, WNT6, YWHAG, YWHAZ, YY1, ZC3H12A, ZFP36L1, ZFYVE26, ZMYM3, ZNF609, ZNF622

Column: DataSheet5.xlsx-DEGs_ontology-Unnamed_14
Caption: Click here for additional data file
Genes (360): AAMP, AATF, ABR, ACACB, ACTB, ACTG1, ACTL6A, ACTR1A, ACVR1, ADARB1, AKAP12, AKAP13, AKT3, ALDH3A2, ALG9, ANKFY1, ANKRD2, APH1B, AREG, ARFIP1, ARHGAP1, ARHGAP17, ARHGAP5, ARRB2, ATXN7L3, BAK1, BBS7, BCL2L1, BCL2L11, BICD1, BMP2, BMP4, BRCA1, BTRC, CAMKK2, CASP1, CASP2, CASP3, CASP6, CASP7, CASP8, CBL, CBLL1, CCNA1, CCNB1, CCNF, CCNT1, CCP110, CCT4, CCT5, CCT8, CDC25C, CDC73, CDCA8, CDH6, CDK5, CEACAM1, CELSR2, CELSR3, CENPA, CFLAR, CHADL, CHEK1, CIB1, CKS1B, CLIP1, CLSPN, CLU, CNTRL, CREB1, CRKL, CSNK1D, CTNNA1, CYP1B1, CYP27B1, DAG1, DAXX, DDA1, DDB2, DDX39B, DEDD2, DHX36, DLL4, DNAJB4, DPF3, DTX2, DUSP22, DUSP4, DUSP9, DYNLL1, EFNA5, EGFR, EIF2AK3, EIF4ENIF1, ELK1, ENDOV, EP300, ESR1, ETS1, FAM53B, FBL, FBXO22, FBXO45, FERMT2, FGD4, FGF2, FGF5, FOXO1, FOXO3, FRAT1, FXYD5, GAB2, GABPB1, GADD45B, GADD45G, GATA3, GJA1, GJA3, GLI3, GNL3, GOLGA1, GOLGA4, GRHL2, GSKIP, HDAC9, HERC4, HGS, HIF1A, HNRNPAB, HOOK2, IFIT2, IL12A, IL6, ILK, INHBA, IRAK1, ITGB8, ITPR3, ITSN1, JADE2, JUND, KEAP1, KIF1B, KLF7, KLHL12, KPNA1, LAMC2, LAPTM4B, LATS1, LEMD3, LOXL2, MAP1LC3B, MAP2K3, MAP2K7, MAP3K4, MAP3K7, MAP3K8, MAPK13, MAPK14, MAPK3, MARK3, MDFI, MDK, MECOM, MED1, MED13, MED17, MEF2A, MEF2C, MEF2D, MEN1, MET, MSI2, MTM1, MTSS1, MYBBP1A, MYC, MYH10, MYL6, NAMPT, NANP, NCOA2, NCSTN, NEDD9, NFKB1, NFRKB, NLRP1, NOC2L, NOG, NOP10, NR3C1, NRG1, NUAK1, NUF2, NUP133, OASL, OSMR, PAIP2B, PARN, PDCD6IP, PDGFB, PHF8, PIAS1, PIDD1, PIEZO1, PIK3C2A, PIK3CD, PIM3, PIP4K2A, PIP4K2B, PIP4K2C, PKD1, PLAU, PLAUR, PLCG1, PLK3, PLXNA4, POLR2H, PPFIA1, PPM1F, PPP2CA, PPP2CB, PPP2R1B, PPP2R5A, PPP2R5B, PPP2R5D, PPP3CA, PPP4R1, PQBP1, PRKCD, PSEN1, PSMA7, PSMD2, PSMD5, PSMD7, PSMD8, PTPA, PTPRJ, PTPRK, PTRH2, PTTG1, PYCARD, RAB29, RABGEF1, RACK1, RAP1B, RASIP1, RBBP4, RBPJ, RELA, REST, RFX2, RGCC, RNASE7, RND1, RNF111, RNF135, RNF19B, RNF213, ROBO1, RPS27A, RPS6KA1, RPS6KA2, RPS6KA3, RRP1B, RRP8, RXRB, SACK1D, SBF1, SBNO2, SDCBP, SEMA3A, SENP6, SERPINE1, SERPINF2, SESN2, SESN3, SH3GLB1, SH3RF1, SIRT1, SLC39A14, SLC9A1, SMAD2, SMC5, SOCS1, SOCS6, SOX4, SOX6, SOX9, SPRED1, SPTAN1, SPTLC2, STK11, STON2, STRIP1, STRN, SUFU, SUPT16H, SUPT20H, SYDE1, SYNGAP1, TAB1, TAB3, TCP1, TCTN2, TEAD1, TFG, TGFA, TGFBR1, TGM1, THBS1, TIRAP, TJP1, TKFC, TLE3, TLK2, TMEM102, TMSB4X, TNF, TNFAIP3, TNFRSF1A, TNFSF10, TNIP1, TP53BP2, TP53INP1, TPPP, TRAF6, TRAM2, TRIB3, TRIM2, TRIM21, TRIM3, TUBA1C, TUBB2B, TUBB6, TXNDC17, UBASH3B, UBC, UBE2D1, UBE2L6, UBE2Q2, UBE3A, UBE3B, UCHL3, UFD1, UFL1, UGCG, USO1, VAV3, VEGFA, VPS35, WDR45, WIPF2, WNT5A, YWHAG, YY1, ZBTB7B, ZC3H12A, ZFP36, ZFP36L2

Column: DataSheet5.xlsx-DEGs_ontology-Unnamed_15
Caption: Click here for additional data file
Genes (357): ACACA, ACTB, ACTG1, ACVR1, ACVR1B, ADAR, AKAP13, AKT3, ALDH3B1, ALDH3B2, ALOXE3, APH1B, AREG, ARFIP1, ARHGAP21, ARHGAP5, ARHGDIA, ARL6IP5, ARRB2, BAIAP2L1, BAK1, BBC3, BBS4, BCAP31, BCL10, BCL2, BOK, BRCA1, BTRC, CAPN1, CAPNS2, CASP1, CASP2, CASP3, CASP6, CASP8, CASP9, CBL, CCDC88C, CCNA1, CCNB1, CCNB2, CCNC, CCND1, CCNH, CCT4, CCT7, CCT8, CD14, CD36, CDC73, CDH2, CDH3, CDK5, CDK5R1, CEACAM1, CELSR1, CELSR2, CELSR3, CEP70, CHAC1, CHD1, CHEK1, CHML, CHMP1B, CLU, CNTRL, COL5A1, CORO1A, CORO1C, CPT1A, CPT2, CRKL, CSNK2A2, CTNNB1, CYLD, CYP1B1, CYP27B1, DACT1, DAXX, DCP2, DDA1, DENND5A, DHX33, DKC1, DNM1L, DOCK7, DOCK8, DPF3, DUSP10, DYNC1H1, DYNLL2, EEF1A1, EFNA5, EGFR, EGR4, EIF2AK2, ELK1, ELK3, ENC1, EP300, EPCAM, EPHB2, EPS15, ERBB2, ERN1, ETS1, EVPL, EXTL2, FAM110C, FAM53C, FBXO22, FBXO3, FBXO5, FBXO9, FGD4, FGF2, FLNA, FNIP2, FNTA, FOXO1, FRS3, FXR2, FZD8, GADD45A, GATA2, GBP1, GJA1, GNA13, GPER1, GRB10, GTF2F2, GTSE1, HERC2, HERC3, HGS, HIF1A, HK2, HLTF, HNRNPA2B1, HOXC13, HSF1, IER3, IER5, IFT80, IL12A, IL1B, IL27RA, IL33R, IL36B, INPP5D, IPO5, IQGAP1, IRAK2, JCAD, KAT7, KCTD1, KIF21B, KIF5B, KLF4, KMT5A, LAMB1, LATS2, LFNG, LIMK1, LIMS1, LRIG1, LRP6, MAN1A2, MAP2, MAP2K3, MAP2K4, MAP2K7, MAP3K4, MAP3K7, MAP3K8, MAPK12, MAPK13, MAPK3, MAPK7, MAPK8, MBTD1, MDM2, MED17, MEF2A, MEN1, MFHAS1, MINK1, MLST8, MMP9, MOV10, MYC, MYD88, MYL6, MYLK, NANOS1, NAPG, NCOA2, NDC80, NEURL1, NEURL1B, NFIB, NFKB1, NID1, NOCT, NPM1, NR3C2, NRARP, NSF, NT5C2, NUF2, NUP153, NUP210, OASL, OCLN, PCF11, PCMT1, PDCD6IP, PDGFA, PDGFB, PDK2, PEG10, PHLDA1, PIAS1, PIP4K2A, PIP4K2B, PIP4K2C, PKD1, PKMYT1, PLAU, PLCB1, PMAIP1, PMEPA1, POM121C, PPARGC1B, PPIF, PPP2CA, PPP2CB, PPP2R1B, PPP2R5A, PPP2R5B, PPP2R5D, PPP3CA, PPP3CC, PPP4R2, PRKACA, PROC, PSMD2, PSMD5, PSMD7, PSMD8, PTBP1, PTGS2, PTPRA, PTPRK, PYCARD, RAC2, RACK1, RASIP1, RBBP4, RBPJ, RELA, RFX3, RIOK2, RMP64, RND1, RNF152, RPS17, RPS27A, RPS6KA1, RPS6KA2, RPS6KA3, RPTOR, RPUSD4, RRP8, RUNX2, SAV1, SCAF8, SDC1, SDCBP, SEMA6B, SESN1, SESN2, SGPP1, SH2B3, SH3RF1, SIRT1, SMARCA4, SOCS3, SOX15, SOX4, SOX6, SOX7, SOX9, SPRED1, SPRED2, SREBF1, STK10, STK11, STK3, STMN1, STX6, SULF2, SUPT16H, SYDE1, TAB2, TAB3, TAF5L, TBC1D10B, TCF7L2, TFG, TGFBR2, THBS1, TICAM1, TLR3, TMEM101, TMEM97, TNF, TNFAIP3, TNFRSF1A, TNIK, TP53, TP53BP1, TRA2B, TRAPPC2L, TRIM2, TRIM21, TRIM5, TSPAN10, TTC28, TUBA1A, TUBB2B, TXN2, UBC, UBE2D1, UBE2D3, UBE2L6, UBE2W, UBE3B, UBQLN1, UFL1, VANGL1, VEGFA, VPS35, WASL, WNT4, WNT7A, YWHAH, YY1, ZC3H10, ZC3H12A, ZFP36, ZFP36L1, ZKSCAN3, ZMYM4, ZNF282, ZNF287
